Paper: PMC4920420
Gene lists read by software from the paper's tables and supplementary files (Rummagene). Names were converted to human gene symbols, whatever the organism studied; row order is not kept.

Column: pone.0157540.s005.xlsx-Table_S5-Unnamed_7
Caption: V180I mutation were compared with 134 of 135 healthy individuals (see materials and methods, **S3 Table**)  Information of variants in PRNP observed in one healthy individual with V180I.(XLSX)  Click here for additional data file
Genes (7): LTA, HLA-C, HLA-DPA1, HLA-DQA1, HAP1, PRNP, HLA-DRB1
